Paper: PMC3142884
Gene lists read by software from the paper's tables and supplementary files (Rummagene). Names were converted to human gene symbols, whatever the organism studied; row order is not kept.

Column: v1.xml-Table_1-Type_I_keratin
Genes (5): KRT10 KRT14 KRT16 KRT17 KRT9
